Source: Rummagene, which extracts columns of genes from supplementary tables. Genes are given as human symbols even where the study used another organism, and not in the table's order.

Genes (7): APP GBA1 GRN MAPT PSEN1 TARDBP TBK1
Column: 41467_2025_Article_62108.nxml-Table_1-Gene

Genes (11): APOE APP GBA1 GRN MAPT PSEN1 PSEN2 SNCA TARDBP TBK1 TREM2
Column: 41467_2025_Article_62108.nxml-Table_2-Gene; 41467_2025_62108_MOESM9_ESM.xlsx-Supplementary_Data_7-Unnamed_1; 41467_2025_62108_MOESM29_ESM.xlsx-Supplementary_Data_27-Unnamed_1

Genes (10): APOE APP GBA1 GRN MAPT PSEN1 PSEN2 SNCA TARDBP TBK1
Column: 41467_2025_62108_MOESM6_ESM.xlsx-Supplementary_Data_4-Unnamed_1; 41467_2025_62108_MOESM10_ESM.xlsx-Supplementary_Data_8-Unnamed_1

Genes (5): APP GBA1 GRN SNCA TARDBP
Column: 41467_2025_62108_MOESM8_ESM.xlsx-Supplementary_Data_6-Unnamed_1

Paper: PMC12354765
